Paper: PMC13200827
Source: Rummagene, which extracts columns of genes from supplementary tables. Genes are given as human symbols even where the study used another organism, and not in the table's order.

Column: Table3.xlsx-all_gene_khUdOM-DriverDB
Genes (1457): A2ML1, A4GNT, AADACL2, AAMDC, AARD, AARS2, ABAT, ABCA3, ABCC3, ABCC5, ABHD1, ABHD11, ABHD12, ACAP2, ACBD7, ACHE, ACOT8, ACP7, ACTL10, ACTL6A, ACTRT3, ADAM32, ADAM9, ADCK5, ADCY10, ADD2, ADGRB1, ADGRG7, ADISSP, ADORA2B, AEBP1, AEBP2, AGBL3, AGFG2, AGR3, AGT, AHR, AKAP10, AKIRIN1, AKT2, ALDH3A2, ALDH5A1, ALG10, ALG3, ALG8, ALKBH5, ALKBH6, AMACR, AMZ2, ANAPC11, ANAPC15, ANKEF1, ANKIB1, ANKLE1, ANKRD27, ANKRD33B, ANKRD40, ANKRD46, ANO1, ANXA13, AP1S1, AP3M2, AP4S1, APEX1, APOLD1, APPBP2, AQP1, ARAP1, ARFGEF1, ARHGAP44, ARHGEF26, ARHGEF40, ARL11, ARL17B, ARMC1, ARPC1A, ARPC1B, ASAP1, ASB6, ASH2L, ASNS, ATAD2, ATAT1, ATG2B, ATN1, ATOX1, ATP11A, ATP11B, ATP1B3, ATP23, ATP6V1C1, ATP6V1E2, ATP9A, ATXN7L1, AURKA, AURKB, AVIL, AVPR1B, AZIN1, B3GNT5, B4GALNT2, B4GALNT3, B4GALT3, B4GALT4, B9D2, BAG4, BAIAP2L1, BAIAP3, BASP1, BAZ1A, BCAM, BCAS4, BCAT1, BDH1, BECN2, BEST2, BET1, BFSP1, BICD1, BICRAL, BIRC5, BLVRB, BLZF1, BMAL2, BMERB1, BMP7, BNIPL, BOP1, BRF2, BRI3, BRIP1, BRIX1, BRME1, BRMS1L, BUD31, C12orf57, C17orf58, C19orf12, C19orf47, C19orf67, C1orf115, C20orf96, C2CD4D, C2CD5, C3orf70, C4BPB, C4orf33, C5orf34, C8orf33, C8orf44-SGK3, C8orf76, C8orf82, C9orf40, CACNA1A, CACNA1C, CACNB1, CACNG4, CALCOCO2, CALU, CAPN12, CAPN5, CAPN9, CARMIL1, CASC3, CASTOR2, CATSPERQ, CBLC, CBY2, CBY3, CCDC120, CCDC191, CCDC47, CCER2, CCL28, CCNB3, CCND1, CCNE1, CCNE2, CCNK, CCT2, CCT6A, CD200, CD200R1L, CD83, CD9, CDC25B, CDC5L, CDCA3, CDCA7L, CDH17, CDH4, CDHR3, CDK12, CDK16, CDK4, CDK6, CDKAL1, CEBPA, CEBPD, CEBPG, CENPL, CENPV, CEP19, CEP70, CEP72, CEP97, CFAP69, CFHR2, CGN, CHCHD2, CHCHD6, CHCHD7, CHD7, CHL1, CHMP4C, CLCN2, CLDN15, CLDN3, CLDND1, CLPB, CLSTN3, CLTC, CLTCL1, CMBL, CNBD2, CNGB3, CNOT2, CNPY3, COBL, COCH, COL28A1, COL9A3, COMMD5, COMMD7, COPS3, COPS5, COQ8B, CORO6, COX10, COX6C, CPEB4, CPM, CPNE1, CPSF6, CPT1A, CREB3L4, CREB5, CREG1, CRPPA, CRYL1, CSPP1, CST3, CTAGE4, CTDSP2, CTH, CTSA, CTTN, CUL7, CYB561, CYC1, CYP27B1, CYP2U1, CYP3A5, CYP51A1, CYRIB, CYSTM1, DBF4, DCAF13, DCAF15, DCST1, DCST2, DCUN1D1, DDHD2, DDX27, DDX39A, DDX47, DECR1, DEDD, DEK, DENND3, DEPDC1, DEPTOR, DERL1, DGAT1, DGKG, DHCR7, DHTKD1, DHX40, DLL3, DLX3, DLX4, DMTF1, DNAAF11, DNAAF8, DNAH11, DNAH14, DNAH5, DNAI7, DNAJC19, DNMT3B, DNPH1, DOC2A, DOLPP1, DPH7, DPPA3, DPY19L1, DRC3, DRC7, DSC2, DSCC1, DUSP15, DUSP23, DVL3, DYNLRB2, DYNLT2B, DYRK1B, E2F1, E2F3, E2F5, EBF4, EBP, ECE2, ECH1, ECT2, EEF1A2, EEF1AKMT3, EEF1D, EFCAB12, EGFR, EHHADH, EID2, EID2B, EIF2B5, EIF3E, EIF3K, EIF4EBP1, EIF6, ELAC2, ELN, ELOC, ELOVL7, EMC2, EME1, EMP1, EN2, ENO2, ENTPD6, ENY2, EPHA1, EPHA10, EPHB3, EPHB4, EPHX1, EPN2, EPN3, EPOR, EPPK1, EPS8, ERBB2, ERCC4, ERGIC2, ERLIN2, ERO1B, ETFRF1, ETNK1, EXOSC4, F10, F11R, FAAP24, FABP5, FADD, FAM110B, FAM131A, FAM153A, FAM170A, FAM174A, FAM177A1, FAM186B, FAM221A, FAM43A, FAM50B, FAM86B1, FAM90A1, FAM91A1, FANCD2, FAR2, FASTKD3, FAXDC2, FBL, FBN3, FBXL14, FBXL16, FBXL20, FBXL6, FBXO17, FBXO24, FBXO27, FBXO32, FBXO43, FBXW9, FCRLB, FDFT1, FERMT1, FETUB, FEZF1, FGF12, FGF23, FGF6, FGFR1, FHAD1, FIMP1, FIRRM, FITM2, FKBP1B, FKBP4, FKBP9, FLCN, FLII, FMO5, FOXA1, FOXA2, FOXF2, FOXH1, FOXL2, FOXL2NB, FOXM1, FOXP2, FOXP4, FRS2, FTSJ1, FTSJ3, FUCA2, FXR1, FXYD7, FYTTD1, FZD3, FZD6, GAB2, GAPDH, GAPDHS, GARIN5A, GATA4, GCNT2, GDAP1L1, GDF15, GDF3, GDPD1, GEM, GEMIN2, GGH, GGN, GGT7, GID4, GINS4, GJC2, GLI3, GLI4, GNB3, GNG13, GNPDA2, GOLGA7, GOLT1A, GORAB, GPAA1, GPAT4, GPC2, GPKOW, GPR160, GPR162, GPR19, GPR20, GPR87, GPS2, GRB7, GRINA, GRK1, GRK7, GSAP, GSDMB, GSDMC, GSTM1, GSTT2B, GTF3A, GTPBP10, GTPBP2, H2AC6, H2AJ, H4C16, HEATR6, HEBP1, HELZ2, HEMK2, HERC5, HGH1, HHLA2, HID1, HLA-DRB5, HLTF, HM13, HMGCS1, HNF4A, HNF4G, HOOK3, HORMAD1, HOXA1, HOXA2, HOXA3, HOXA5, HOXA6, HOXA7, HOXC11, HOXC4, HSD17B8, HSFY2, HSPB8, HYCC1, IAPP, ICAM5, ID1, IFFO1, IFT56, IGF2BP2, IGF2BP3, IGFALS, IGHMBP2, IGSF11, IGSF9, IKBKB, IKZF4, IL17D, IL1RAP, IL20RB, ILDR1, IMPA1, INPP5E, INTS2, INTS4, IPO8, IQCB1, IQGAP2, IQGAP3, IQUB, IRF4, IRX2, IRX4, ITGB8, JADE2, JAK2, JARID2, JPH1, JPT1, KAT6A, KAT7, KCNA5, KCNG1, KCNH2, KCNIP3, KCNMB2, KCNMB3, KCNQ4, KCNS1, KCP, KCTD16, KDM1B, KHDRBS3, KIAA0232, KIFC2, KLC4, KLHDC3, KLHDC9, KLHL24, KLHL3, KLHL38, KLRG2, KMT2B, KPNA2, KRAS, L3MBTL1, LACTB2, LAMA5, LAMB4, LAMP3, LAMTOR1, LANCL2, LAPTM4B, LCORL, LDHB, LEKR1, LENEP, LETM2, LFNG, LGALS7B, LGSN, LHFPL3, LIME1, LIN37, LLGL1, LLGL2, LMO3, LMTK2, LPIN2, LRATD1, LRATD2, LRFN1, LRGUK, LRP3, LRP6, LRPAP1, LRRC17, LRRC37A, LRRC3C, LRRC45, LRRC59, LRRC69, LRRC75A, LRRN4, LRRTM1, LRTM2, LRTOMT, LSG1, LSM1, LTV1, LY6E, LY6G5C, LY6K, LYN, LYNX1, LYPLA1, LZTS1, LZTS3, MACC1, MAD2L1BP, MAFA, MAGEF1, MAGOHB, MAL2, MAN2A1, MAP1B, MAP1LC3A, MAP2K4, MAP3K10, MAP3K13, MAP4K1, MAP6D1, MAPK15, MAPK7, MB21D2, MBLAC2, MBOAT1, MBTD1, MCCC1, MCF2L2, MCM2, MCM4, MCM7, MCM8, MCMDC2, MCUR1, MDFIC, MDM2, MED1, MED12L, MED13, MED20, MED21, MED24, MED29, MEGF10, MELTF, MEOX2, MEST, MET, METRN, METTL1, METTL17, METTL27, METTL2A, METTL4, MEX3A, MFAP3L, MGARP, MGST1, MICALL2, MICB, MIEF2, MIEN1, MIGA2, MIPOL1, MISO1, MKRN2, MKRN2OS, MLF1, MLF2, MLLT11, MLXIPL, MMP7, MOCS2, MOCS3, MOGAT3, MPC2, MPV17L, MRGBP, MRI1, MROH2B, MROH6, MRPL13, MRPL14, MRPL15, MRPL21, MRPL27, MRPL47, MRPL51, MRPS12, MRPS17, MRPS18A, MRPS23, MRPS28, MRPS35, MRS2, MSL1, MSX2, MTARC1, MTBP, MTDH, MTERF3, MTFR1, MTMR4, MTSS1, MUC1, MUC12, MYBL1, MYC, MYCN, MYEOV, MYH3, MYH7B, MYL12B, MYLK4, MYNN, MYO15A, MYT1, NAALADL2, NADSYN1, NAPRT, NATD1, NBN, NBPF11, NCAPD2, NCOA2, NCOR1, NDC80, NDRG1, NDRG2, NDUFA2, NDUFAF6, NDUFB9, NDUFC2, NECAB1, NECTIN2, NECTIN4, NEDD8-MDP1, NEIL2, NEK3, NELFCD, NENF, NEURL2, NFE2L3, NFIX, NFKBIB, NFYA, NHERF1, NHLRC1, NHLRC4, NIM1K, NINL, NIPAL2, NIPSNAP2, NKAIN3, NKD2, NLGN1, NLGN4Y, NME1, NME1-NME2, NME5, NMNAT3, NNAT, NOL4L, NPIPB9, NR1D1, NR1I3, NR3C2, NRBP2, NRG2, NSD3, NSMAF, NSMCE2, NTAQ1, NTF3, NUDCD1, NUDT12, NUDT19, NUDT6, NUDT7, NUF2, NUMA1, NUP107, NUP210, NYAP1, OARD1, OCM, ODAD3, OLR1, OMP, OPLAH, OPRL1, OR2A7, ORC5, ORMDL3, OS9, OSER1, OSMR, OTUB1, OTUD5, OTUD6B, OXCT1, OXCT2, OXLD1, OXR1, P2RY1, P2RY11, P3H3, P3H4, PABPC1, PABPC1L, PABPC4, PAF1, PAK1, PAK4, PAK5, PALM3, PAM, PARD6B, PARL, PARP10, PAX9, PC, PCDH1, PCDHA10, PCDHGA2, PCDHGB3, PCDHGC5, PCED1A, PCIF1, PCLO, PCOLCE2, PCYT1A, PDAP1, PDCD5, PDE3A, PDGFA, PDRG1, PDX1, PEX3, PFDN2, PFDN4, PFKFB2, PFN2, PGAP3, PHACTR1, PHACTR2, PHACTR3, PHB1, PHB2, PHLDB2, PHYH, PIGL, PIGM, PIGR, PIGU, PIGX, PIGZ, PIK3CA, PIM2, PKD2L2, PKHD1L1, PKIG, PKP2, PLAAT1, PLAG1, PLAGL2, PLCB4, PLD1, PLD3, PLEKHA5, PLEKHF1, PLEKHG2, PLEKHG4B, PLEKHG6, PLOD3, PLP2, PLPBP, PLPP5, PLS1, PLSCR2, PLXNA1, PMEPA1, PODXL2, POFUT1, POGK, POLB, POLH, POLQ, POLR1C, POLR2K, POMK, POP4, PPARG, PPFIA1, PPFIA3, PPFIA4, PPFIBP1, PPM1D, PPM1E, PPOX, PPP1R16A, PPP1R3D, PPP2R2B, PPP2R3A, PPP2R3C, PPT2, PRAF2, PRAME, PRB3, PRC1, PRDM12, PRICKLE3, PRKCI, PRKD1, PRKDC, PRMT8, PROCA1, PRORP, PROSER3, PRPF6, PRPSAP2, PRRC2C, PRX, PSCA, PSMA6, PSMC4, PSMC5, PSMD12, PSMD3, PSMD8, PSPH, PTGIS, PTK7, PTMS, PTP4A3, PTPN1, PTRH2, PUF60, PVRIG, PXDC1, PXMP4, PXYLP1, PYCR3, R3HDML, RAB11FIP1, RAB11FIP4, RAB26, RAB2A, RAB37, RAB3IP, RAB6B, RAD21, RAD51AP1, RAD51C, RAD52, RAD54B, RADIL, RAF1, RALBP1, RALGAPA1, RAP2B, RAPGEFL1, RASA4, RASSF8, RBBP8NL, RBIS, RBM38, RBP1, RDH10, RECQL4, RELN, REPS1, RERG, RETREG1, RFC4, RGL3, RGS14, RGS9BP, RHBDL1, RHBG, RHD, RHPN1, RHPN2, RICTOR, RIDA, RIMKLA, RIMS4, RIT1, RMDN1, RNF103-CHMP3, RNF112, RNF121, RNF139, RNF144B, RNF168, RNF180, RNF19A, RNF212, RNF222, RNF43, RNF44, RNFT1, RNFT2, ROMO1, RORC, RPL19, RPL30, RPL37, RPL39L, RPL7, RPL7L1, RPL8, RPS16, RPS20, RPS21, RPS28, RPS4Y2, RPS6KB1, RRM2B, RRP36, RRS1, RSPH9, RTP4, RUBCNL, RUNDC3B, RYR1, S100A1, SACK1A, SACK1C, SACK1H, SALL2, SALL4, SAMD4B, SAMD9L, SARS2, SAXO1, SAXO6, SC5D, SCN8A, SCNN1A, SCO1, SCRIB, SCRN1, SCX, SEC16B, SEC61G, SEM1, SENP2, SERP2, SERPINB9, SERTAD3, SERTAD4, SFRP4, SGK2, SGK3, SGO1, SH3GL2, SHANK2, SHARPIN, SHISA4, SHISA9, SHKBP1, SHMT1, SIAH2, SIPA1L2, SIPA1L3, SIRPB1, SIVA1, SKA2, SKP2, SLBP, SLC13A3, SLC13A4, SLC15A2, SLC17A9, SLC19A2, SLC22A5, SLC23A1, SLC24A3, SLC25A13, SLC25A21, SLC26A9, SLC29A1, SLC2A3, SLC33A2, SLC35A2, SLC35B1, SLC35D4, SLC35E3, SLC35G2, SLC39A4, SLC45A2, SLC47A1, SLC4A9, SLC52A2, SLC6A11, SLC7A10, SLC7A13, SLC7A9, SLCO1A2, SLCO1B1, SLCO5A1, SMARCD2, SMCO1, SMCO3, SMCR8, SMG8, SMIM17, SMIM19, SMIM22, SMOX, SMURF1, SNAPC4, SNF8, SNX31, SOSTDC1, SOX2, SOX4, SOX5, SP8, SPAG1, SPAG4, SPATA20, SPATA25, SPATC1, SPEF1, SPEF2, SPIDR, SPINT2, SPSB4, SPTBN4, SPTLC3, SPTSSA, SQLE, SRP54, SSBP2, STAR, STARD3, STEAP1B, STK31, STK32A, STK38L, STRAP, STX10, STXBP4, STXBP5L, STYK1, SUB1, SUMF2, SUN1, SUN3, SUPT4H1, SUPT5H, SUSD4, SYCE1L, SYCP2, SYNE4, SYT12, SYT17, SYT2, TAB2, TACC1, TACO1, TADA1, TADA2B, TAF2, TAF4B, TAF6, TANC2, TARS1, TAS2R14, TAS2R19, TAS2R20, TAS2R31, TAS2R4, TAS2R43, TAS2R5, TAS2R50, TBCC, TBCCD1, TBL1XR1, TBL1Y, TBPL1, TCAP, TCEA1, TCF24, TCF7L1, TCP11, TCTN1, TDRD10, TDRKH, TECR, TERF1, TES, TESMIN, TFAP2A, TFDP2, TFR2, TFRC, TGS1, THEM5, THEM6, THRA, TIGD4, TIGD5, TIMM50, TJAP1, TK1, TLCD3B, TLDC2, TLR5, TM2D2, TM7SF3, TM9SF4, TMED7-TICAM2, TMEM129, TMEM174, TMEM184A, TMEM232, TMEM255B, TMEM267, TMEM41A, TMEM44, TMEM45B, TMEM52B, TMEM64, TMEM65, TMEM68, TMEM70, TMEM74B, TMPRSS4, TMSB4Y, TMTC1, TMTC4, TNFRSF11B, TNFRSF1A, TNFSF10, TNNC2, TOB1, TOM1L1, TOM1L2, TOMM34, TONSL, TOP1MT, TOP3A, TP53RK, TP53TG5, TP63, TPCN2, TPD52, TPI1, TPK1, TPPP, TPRG1, TPST1, TPX2, TRAM1, TRAM1L1, TRIB3, TRIM37, TRIM46, TRIM52, TRIM73, TRIM74, TRIO, TRIP13, TRMT1, TSEN2, TSFM, TSLIG3C, TSNARE1, TSPAN11, TSPAN12, TSPAN19, TSPAN31, TSPAN9, TSPYL5, TSTD1, TTC23L, TTC33, TTC39C, TTC5, TTC9B, TTLL9, TTYH3, TUBD1, TWIST1, TXNDC5, TYMS, UBE2C, UBE2V2, UBE2W, UBE2Z, UBR2, UBR5, UFC1, UFSP1, UGT2B17, ULK2, UPP1, UQCRFS1, UQCRQ, URGCP-MRPS24, URI1, USP21, USP32, USP35, USP49, UTP18, UTP23, UTY, VCPIP1, VDAC3, VEGFA, VN1R1, VOPP1, VPS13B, VPS28, VPS37D, VPS50, VSIG2, VWA3A, VWA5B2, WASHC5, WBP11, WDR13, WDR45, WDR53, WDR62, WDR88, WEE2, WFDC10A, WFDC10B, WFDC13, WFDC3, WNT2, WNT5B, WWP1, XCL1, XKR9, XRCC2, XXYLT1, XYLT2, YBX3, YEATS2, YEATS4, YES1, YIPF3, YJU2B, YTHDF3, YWHAZ, ZBTB10, ZBTB12, ZBTB18, ZBTB35, ZBTB37, ZDHHC11, ZDHHC19, ZDHHC23, ZFP2, ZFP41, ZFTRAF1, ZGLP1, ZHX1-C8orf76, ZKSCAN1, ZKSCAN5, ZNF133, ZNF136, ZNF18, ZNF20, ZNF219, ZNF280A, ZNF280B, ZNF286A, ZNF287, ZNF3, ZNF302, ZNF311, ZNF333, ZNF334, ZNF337, ZNF350, ZNF384, ZNF391, ZNF394, ZNF404, ZNF419, ZNF439, ZNF44, ZNF440, ZNF443, ZNF461, ZNF470, ZNF497, ZNF529, ZNF536, ZNF546, ZNF559-ZNF177, ZNF563, ZNF564, ZNF566, ZNF567, ZNF570, ZNF572, ZNF573, ZNF607, ZNF625, ZNF639, ZNF652, ZNF658, ZNF703, ZNF704, ZNF706, ZNF709, ZNF713, ZNF716, ZNF727, ZNF763, ZNF780A, ZNF780B, ZNF789, ZNF793, ZNF799, ZNF823, ZNF829, ZNF850, ZNF862, ZNF875, ZNF878, ZNF879, ZPBP, ZSCAN31, ZSWIM3
